Source: Rummagene, which extracts columns of genes from supplementary tables. Genes are given as human symbols even where the study used another organism, and not in the table's order.

Genes (1452): ABCA3, ABCB1, ABCB5, ABCC3, ABHD17B, ABHD17C, ABTB2, ACBD7, ACE, ACER1, ACOD1, ACOT9, ACSL1, ACTN4, ADAM8, ADAMTS17, ADAMTS4, ADAMTSL2, ADAP1, ADCYAP1R1, ADGB, ADGRF5, ADGRG1, ADGRV1, ADM, ADM2, ADORA2B, AEBP1, AFAP1L2, AGAP3, AGBL2, AGMO, AGR2, AGRN, AKAP12, AKAP19, AKAP9, AKR1B10, ALOX5AP, ALPK1, ALS2CL, AMOTL1, AMOTL2, ANGPT1, ANGPTL4, ANKRD6, ANKRD9, ANO1, ANO6, ANO8, ANO9, ANPEP, ANXA2, ANXA5, ANXA7, AOAH, AOC3, AP1S3, APLNR, APOA5, APOH, AQP2, AQP3, ARAP3, AREG, ARHGAP10, ARHGAP12, ARHGAP18, ARHGAP31, ARHGAP32, ARHGAP8, ARHGEF11, ARHGEF16, ARHGEF33, ARHGEF38, ARHGEF9, ARID5A, ARID5B, ARL11, ARL4C, ARL5B, ARRDC1, ARRDC2, ARRDC3, ARRDC4, ARSD, ASAP3, ASIC4, ASPA, ASS1, ATF3, ATG10, ATG9B, ATP10B, ATP13A4, ATP1B1, ATP2C2, ATP6V0A1, ATP6V0D2, ATP6V1C2, ATP8B1, ATP8B3, B2M, B3GALT5, B3GNT3, B3GNT4, B3GNT7, B3GNT9, B4GALT1, BACE2, BAG3, BAIAP2, BAIAP2L1, BAIAP2L2, BARX1, BATF3, BCAR1, BCL2L10, BCL2L15, BDKRB1, BDKRB2, BEST4, BFSP1, BHLHA15, BHLHE40, BIRC2, BMP2, BPIFB3, BSG, BST1, C11orf97, C1QTNF2, C1R, C1S, C1orf116, C1orf210, C2CD4A, C3, C6orf132, C7, C8G, CA9, CABP4, CACNA1E, CACNG3, CADM2, CADM3, CALHM6, CALML3, CALML4, CAMK2B, CAPN11, CAPN13, CAPN14, CAPN3, CAPN9, CARMIL1, CASP1, CASP10, CAST, CBARP, CCBE1, CCDC102A, CCDC142, CCDC146, CCDC170, CCDC28B, CCDC92, CCL17, CCL19, CCL20, CCL21, CCL4, CCL5, CCM2L, CCN1, CCN2, CCR7, CD14, CD1C, CD274, CD3E, CD63, CDC42EP1, CDC42EP3, CDC42EP4, CDCP1, CDH1, CDH3, CDK18, CDKL2, CDKN1A, CDKN2B, CDS1, CEBPB, CEBPD, CEP78, CFD, CFI, CGN, CH25H, CHD2, CHD7, CHMP4C, CHN2, CHP1, CHPF, CHRD, CHRDL1, CHRDL2, CHRNA6, CHRNA7, CHRNB3, CIDEA, CILP, CISH, CLBA1, CLCF1, CLDN1, CLDN23, CLDN3, CLDN34, CLIC3, CLIC4, CLMP, CLRN3, CMIP, CMKLR2, CMPK2, CNKSR1, CNOT12, CNTLN, CNTNAP1, COL16A1, COL18A1, COL19A1, COL26A1, COL4A2, COL6A1, COL6A3, COL8A1, COL9A2, COL9A3, COLEC12, COQ10A, CORIN, CORO1B, CORO2A, CP, CPAMD8, CPD, CPLANE1, CPT1A, CPZ, CRABP2, CREB3L1, CREM, CRHR2, CRISP2, CRLF1, CROT, CRYBG1, CRYBG2, CSF1, CSF2RA, CSF3, CSF3R, CSGALNACT1, CSMD2, CST7, CSTA, CTBP2, CTLA4, CTNND1, CTSA, CTSB, CTSC, CTSK, CTSS, CTSV, CTTN, CWH43, CX3CL1, CXCL13, CYB561, CYFIP1, CYGB, CYP26B1, CYP27A1, CYP2C18, CYP2R1, CYP2W1, CYP3A4, CYP3A5, CYP46A1, CYSTM1, DACH2, DAG1, DAPK2, DBNDD2, DCAF17, DCLK1, DCP2, DCPH1, DDIT4, DDX60, DEF8, DENND2C, DEPDC7, DES, DGKG, DHX58, DIO2, DIO3, DISP3, DLEC1, DLL1, DLL4, DLX1, DNAAF11, DNAH8, DNAJC6, DNMBP, DNMT3A, DOC2B, DPCD, DPEP2, DPP7, DRP2, DSG2, DUSP1, DUSP14, DUSP15, DUSP16, DUSP5, DUSP6, DUSP8, DYNLRB2, DYSF, E2F3, ECM2, ECSCR, EDA2R, EDN1, EDNRB, EEF1A2, EFNA5, EGFL6, EGFL7, EGLN3, EHD2, EHD4, ELF3, ELF5, ELOVL1, EMID1, EMP1, ENDOD1, ENDOV, ENG, ENO2, ENPEP, ENPP2, ENPP3, ENTPD3, ENTPD8, EPB41L4B, EPB41L5, EPCAM, EPGN, EPHA1, EPHA2, EPHA4, EPHB1, EPHB3, EPHX2, EPHX3, EPS8, EPS8L2, EPSTI1, ERBB2, ERBB3, EREG, ERICH1, ERMN, ERO1A, ESPN, ESRP2, ESYT3, ETS2, ETV4, ETV6, ETV7, EVA1B, EVA1C, EVX1, EXD3, EXOC3L4, EXT1, F11R, F13A1, F2RL2, F2RL3, F3, FA2H, FABP3, FABP4, FADS6, FAM110C, FAM13A, FAM180B, FAM241A, FAM3B, FAM3C, FAM3D, FAM43A, FAM81A, FARP1, FAS, FASLG, FAXC, FCER1G, FCRL4, FER1L6, FGF1, FGF2, FGF4, FGF9, FGFBP1, FGFR3, FGG, FGR, FHAD1, FHOD1, FITM2, FKBP5, FKBP9, FLNB, FLT1, FLT4, FMNL2, FN1, FNBP1L, FNDC4, FNDC5, FOS, FOSL2, FOXA1, FOXA2, FOXF1, FOXG1, FRK, FRMD3, FRMD4A, FRMD4B, FRMD6, FRMPD4, FRZB, FSHR, FST, FZD2, FZD5, FZD7, FZD8, FZD9, G0S2, G6PC2, GAA, GAB1, GABRA1, GABRA5, GADD45B, GAL3ST2, GALNT16, GALNT6, GASK1A, GATA3, GATA6, GATM, GBE1, GCH1, GCNT3, GDF11, GDPD2, GDPD4, GFPT1, GFRA1, GHRH, GINM1, GIP, GIPC2, GIT1, GJA3, GJA5, GJB1, GJB3, GJB6, GK2, GLIPR1, GLIS1, GLIS2, GLRX, GLUL, GM2A, GNAO1, GNE, GNG12, GNLY, GOLPH3L, GP9, GPA33, GPC1, GPNMB, GPR132, GPR141, GPR183, GPR20, GPR37L1, GPR39, GPR85, GPX1, GPX2, GPX8, GRB7, GRHL1, GRIN2C, GRIN3B, GZMA, GZMM, HACD3, HACL2, HAS2, HBEGF, HDAC4, HEBP1, HELT, HELZ2, HEPH, HES6, HEYL, HHIPL1, HHLA2, HIPK2, HIVEP1, HK2, HK3, HLX, HMGCS1, HMGCS2, HMX2, HNF4A, HNF4G, HOMER2, HORMAD1, HOXA13, HOXA2, HOXA4, HOXA5, HOXA6, HOXB13, HOXB2, HOXB3, HOXB7, HOXD11, HOXD9, HPGD, HPGDS, HPSE, HRH3, HS3ST1, HS6ST1, HSBP1L1, HSD11B2, HSPA2, HSPB1, HSPB8, HSPB9, HSPG2, HTR1B, HTR2B, HTR7, HTRA1, HTRA3, HYDIN, ICA1, ID1, ID2, IER5L, IFI27L2, IFI6, IFIH1, IFIT5, IFITM5, IFNAR1, IFNG, IFNGR2, IFNL3, IFNW1, IGDCC3, IGF2BP2, IGSF5, IKBKE, IKZF2, IL10RB, IL11RA, IL12B, IL13RA1, IL13RA2, IL17A, IL17C, IL17RC, IL18RAP, IL1B, IL1R2, IL1RAP, IL20, IL20RA, IL22RA1, IL22RA2, IL33R, IL4I1, IL6, IL6ST, IL7R, ILDR1, IMPG2, INF2, INHBB, INPP5F, INPP5J, INSR, INSRR, IPO11, IRF1, IRF2BP2, IRF6, IRF9, IRS2, ISL1, ISL2, ISLR, ISYNA1, ITGA3, ITGA8, ITGB3, ITGB4, ITGB5, ITGB6, ITM2B, JDP2, JPH1, JPH3, JUN, JUND, KALRN, KANK1, KATNAL2, KAZN, KBTBD13, KCNE3, KCNJ15, KCNJ5, KCNK4, KCNMB1, KCNN3, KCNQ4, KDF1, KDR, KIAA0319L, KIAA0513, KIAA1217, KIAA1614, KIAA1671, KIAA1755, KIF9, KIFBP, KIFC3, KIRREL1, KLF10, KLF13, KLF15, KLF3, KLF5, KLHDC8A, KLHL10, KRT18, KRT23, KRT40, KRT6A, KRT7, KRT80, KRTCAP3, KY, LAD1, LAG3, LAMA3, LAMB3, LAMC2, LAMP1, LAPTM4A, LCAT, LCN15, LDHA, LDHD, LGALS3, LHFPL5, LHX1, LIF, LIMA1, LINGO1, LIPA, LIPH, LITAF, LMBR1, LMF1, LMO4, LMO7, LMOD1, LMTK1, LNX1, LOC102724197, LOXL1, LPAR2, LPAR6, LPCAT2, LRFN1, LRP1, LRRC15, LRRC2, LRRC75A, LRRC8A, LUM, LURAP1L, LVRN, LY6E, LY75, LYG2, LYZ, MAB21L1, MAB21L2, MAFF, MALL, MAML2, MAML3, MAMLD1, MAOB, MAP1LC3A, MAP2, MAP3K12, MAP3K13, MAP3K5, MAP3K6, MAP3K8, MAPK12, MAPK13, MAPKAPK2, MAPKAPK3, MARCO, MARVELD1, MECOM, MERTK, MET, METRNL, MFAP5, MFGE8, MFSD2A, MGST1, MGST2, MICALL1, MICALL2, MID2, MILR1, MIMS2, MLPH, MMP1, MMP10, MMP28, MMP7, MMP9, MN1, MPP4, MPZL1, MPZL2, MPZL3, MSH3, MST1, MST1R, MSX1, MSX2, MT-ATP6, MT-ATP8, MT-CO1, MT-CO2, MT-CO3, MT-CYB, MT-ND1, MT-ND2, MT-ND3, MT-ND4, MT-ND5, MT-ND6, MT3, MT4, MTAP, MTMR11, MTMR7, MTSS1, MTSS2, MTUS1, MUC2, MX1, MXRA5, MYCL, MYL9, MYO1A, MYO1B, MYO1C, MYO1D, MYO1E, MYO5C, MYO7B, MYO9A, MYOCD, MYOM3, MYZAP, NACC2, NARF, NBEAL2, NDFIP1, NDNF, NDRG1, NECTIN3, NECTIN4, NELL2, NES, NET1, NEU2, NEU4, NEUROD1, NEUROD2, NFAM1, NFIA, NFIC, NFIL3, NFKB2, NFKBIA, NFKBIZ, NHERF2, NHERF4, NHLH2, NHS, NHSL1, NHSL3, NIBAN2, NIM1K, NINJ1, NIPAL1, NKX2-3, NKX2-5, NLGN1, NOCT, NOD1, NOG, NOL4, NOS2, NOS3, NOX1, NOXA1, NPAS2, NPC2, NPDC1, NPR2, NR1D2, NR2F2, NR2F6, NR4A1, NR4A2, NR4A3, NRARP, NRG1, NRN1L, NT5C1B, NT5E, NTM, NTN4, NTNG2, NUAK2, NUGGC, NUMB, OAF, OASL, OC90, OCLN, OCSTAMP, OGN, OIT3, OLFM2, OLFML3, OLIG2, OLIG3, ONECUT3, OPHN1, OPN3, OR51E2, ORC2, OSBPL5, OSMR, OSR2, OTOP2, OTUD1, OVCH2, OXCT1, P2RX2, P2RY1, P2RY4, P3H2, PAK1, PAK4, PAK6, PAPSS2, PARD6B, PARP3, PARVB, PAX1, PAX9, PCBP4, PCDH1, PCDH10, PCDH11X, PCDH15, PCSK6, PCYOX1, PDCD1LG2, PDE10A, PDE4B, PDE7B, PDE9A, PDGFA, PDGFRA, PDGFRB, PDK4, PEAR1, PFKFB4, PFKP, PGCKA1, PGF, PGGHG, PHGDH, PHLDA1, PHLDA2, PHLDB1, PHYHD1, PIEZO1, PIGR, PIM3, PIP5K1B, PITPNA, PIWIL1, PKP3, PLA2G4A, PLA2G6, PLA2R1, PLAC8L1, PLAU, PLCD1, PLCD3, PLCG1, PLEK2, PLEKHA7, PLEKHG3, PLEKHG5, PLEKHH3, PLEKHN1, PLK2, PLLP, PLOD1, PLOD2, PLPP2, PLSCR1, PLVAP, PLXNB2, POF1B, POMGNT1, POU3F3, POU4F2, PPARD, PPARG, PPDPF, PPEF2, PPFIBP2, PPL, PPP1R14D, PRAG1, PRDM1, PRDM8, PRELID3A, PRF1, PROX1, PRR15L, PRRG4, PSCA, PTAFR, PTBP3, PTGDR, PTGER2, PTGER4, PTGES, PTGFRN, PTGS1, PTGS2, PTP4A3, PTPN9, PTPRN, PTPRO, PTPRT, PTX3, PXDN, PXN, PYROXD2, RAB11FIP1, RAB11FIP3, RAB11FIP4, RAB15, RAB17, RAB19, RAB20, RAB25, RAB32, RAB40B, RAB7B, RAI2, RALGDS, RAP2B, RAPGEF3, RAPGEF5, RAPGEFL1, RARRES1, RASA4B, RASD1, RASD2, RASEF, RASGEF1B, RASL12, RASSF1, RBFOX1, RBM47, RBMS1, RBPMS, RD3, RETREG1, RGS2, RGS3, RGS6, RGS8, RHBDF1, RHBDF2, RHOB, RHOC, RHOV, RHPN2, RILP, RIN2, RIN3, RIPK2, RIPOR1, RLN3, RMDN2, RND3, RNF19B, RNF213, RNF223, RNF24, ROS1, RRAGD, RRBP1, RREB1, RSAD2, RTKN, RUNX2, RXRA, S100A10, S100A11, S100A12, S100A6, SACK1A, SACK1B, SACK1G, SACK1H, SALL3, SAMD4A, SAMHD1, SARAF, SARM1, SAT1, SATB1, SATB2, SC5D, SCARF1, SCG2, SCN4A, SCN4B, SCNN1A, SCNN1D, SCRN2, SCTR, SDC1, SDC4, SDCBP, SDCBP2, SDK1, SEC16B, SEC24D, SELENBP1, SEMA3B, SEMA3F, SEMA4B, SEMA4C, SEMA4G, SEMA5A, SEMA5B, SEMA6B, SEPHS1, SERINC2, SERPINB1, SERPINB5, SERPINE2, SERPING1, SERPINH1, SESN2, SGK1, SGSH, SH2D1B, SH2D4A, SH3D19, SH3TC2, SHB, SHE, SHH, SHISA4, SHISA5, SHISAL1, SHROOM3, SHTN1, SIDT1, SIDT2, SIGIRR, SIPA1L2, SIX1, SIX4, SLC11A2, SLC12A5, SLC12A8, SLC13A2, SLC16A2, SLC16A3, SLC16A5, SLC17A9, SLC1A6, SLC22A23, SLC22A3, SLC22A31, SLC25A29, SLC25A47, SLC26A11, SLC26A4, SLC26A9, SLC28A3, SLC29A4, SLC2A1, SLC2A5, SLC2A9, SLC36A1, SLC38A2, SLC3A1, SLC41A1, SLC44A3, SLC46A2, SLC49A3, SLC4A2, SLC4A3, SLC4A4, SLC52A3, SLC5A1, SLC5A11, SLC5A5, SLC5A9, SLC66A1, SLC68A1, SLC6A14, SLC7A4, SLC7A7, SLC8B1, SLC9A1, SLC9A4, SLCO2A1, SLCO3A1, SLCO4C1, SLF1, SLITRK1, SLITRK2, SMAD6, SMAGP, SMCO4, SMO, SMOX, SMPD1, SMPDL3B, SMTN, SNED1, SNPH, SNTB1, SNX19, SNX21, SNX22, SNX24, SNX33, SNX7, SOBP, SOCS3, SORBS3, SORL1, SOX13, SOX18, SOX21, SOX7, SOX9, SP8, SPAG1, SPDEF, SPINT1, SPIRE2, SPNS2, SPP1, SPRED1, SPRY1, SPRY3, SQSTM1, SRC, SRGN, SRXN1, ST14, ST3GAL4, ST8SIA2, STARD13, STARD8, STAT2, STBD1, STC1, STC2, STEAP3, STEAP4, STING1, STK40, STMN2, STOM, STOML1, STON2, STXBP4, STYK1, SULF2, SULT1C3, SULT1E1, SYDE1, SYDE2, SYNE2, SYNGR2, SYNJ2, SYNPO, SYT16, SYT8, SYTL3, TAAR1, TAC1, TAFA3, TAGLN2, TAL1, TANC2, TAP1, TAP2, TAPBP, TBX1, TBX2, TBX3, TBXAS1, TC2N, TCF15, TCF7L1, TCIRG1, TEAD3, TEAD4, TECTA, TENT5D, TF, TFAP2A, TFCP2L1, TGFA, TGIF1, TGIF2, TGM2, TGM4, THBS1, THNSL2, THPO, THSD7A, THY1, TIE1, TIMP4, TINAGL1, TIRAP, TJP2, TJP3, TLCD3A, TLR4, TLX1, TM4SF19, TMBIM1, TMC3, TMC5, TMC7, TMED3, TMEM109, TMEM116, TMEM119, TMEM125, TMEM132A, TMEM150B, TMEM150C, TMEM184A, TMEM198, TMEM268, TMEM278, TMEM37, TMEM45B, TMEM51, TMEM61, TMEM63A, TMEM63B, TMEM79, TMOD4, TMPRSS13, TMT1A, TNFAIP2, TNFAIP3, TNFAIP6, TNFRSF10B, TNFRSF11A, TNFRSF11B, TNFRSF1A, TNFRSF1B, TNFRSF25, TNFRSF4, TNFRSF6B, TNIP2, TNIP3, TNK2, TNRC18, TNS1, TNS4, TOM1, TOM1L1, TOPAZ1, TOR1AIP2, TOR3A, TOR4A, TOX3, TPH1, TRABD2B, TRAF1, TRAF2, TRAF3IP2, TRANK1, TRAPPC3L, TREM2, TRIB1, TRIM3, TRIM35, TRIM54, TRIM66, TRIM71, TRMT11, TRPA1, TRPM5, TRPM8, TRPV2, TSHZ2, TSKU, TSPAN1, TSPAN13, TSPAN6, TSPAN8, TSTD1, TTLL10, TTLL2, TTLL9, TUBA4A, TUFT1, TULP1, TWIST1, TWIST2, TXNRD1, UAP1, UCKL1, UGCG, UGP2, UGT8, UMODL1, UNC13D, UNC45B, UPP1, UPP2, VAMP2, VASN, VCAN, VDAC1, VEGFA, VEPH1, VIL1, VILL, VIPR1, VNN2, VTN, VWA1, WDR36, WDR54, WDR86, WFDC1, WFDC2, WNT11, WNT5B, WNT7A, WSCD1, WWC1, WWTR1, XCR1, XDH, ZBTB32, ZBTB7B, ZC2HC1C, ZC3H12A, ZDHHC20, ZDHHC4, ZFP36L1, ZFP36L2, ZFPM1, ZHX3, ZNF503, ZNF703, ZNF750, ZNFX1, ZPLD1, ZSWIM5, ZWILCH
Column: mmc4.xlsx-chicken_75_11_vs_222_20_DEG-gene_name

Paper: PMC13769124 (part 2 of 2)
